Paper: PMC4938719
Gene lists read by software from the paper's tables and supplementary files (Rummagene). Names were converted to human gene symbols, whatever the organism studied; row order is not kept.

Column: NIHMS786454-supplement-12.xlsx-supptable_amlc_somaticmutations-Gene
Genes (28): CCND3, COL3A1, CREB1, DNAI1, DNMT3A, ESPL1, FAT4, FOXF2, HS3ST6, IRF2BPL, KIF1A, KRTAP4-5, MAML2, MUC4, NEFH, NPFFR1, NPM1, PCK1, PPM1E, PRAMEF4, PRSS3, SNRNP48, SSC5D, TP53, TRIM66, VARS2, WT1, ZAN

Column: NIHMS786454-supplement-11.xlsx-supptable_amlc_T2_somaticmutati-Gene
Genes (6): CCND3, KIF21A, NEFH, NPFFR1, SPATA31D1, TRIM66

Column: NIHMS786454-supplement-7.xlsx-Sheet1-Gene_refGene
Genes (26): ASXL1, BCOR, BCORL1, CEBPA, CSF3R, DNMT3A, FLT3, IDH1, IDH2, JAK2, KIT, KRAS, NPM1, NRAS, PTPN11, RUNX1, SF3B1, SMC1A, SMC3, SRSF2, STAG1, STAG2, TET2, TP53, U2AF1, WT1

Column: NIHMS786454-supplement-9.xlsx-cluster1_cluster3_DEGs_Feb23201-Symbol
Genes (104): ADAM11, ADAMDEC1, ALS2, ARMC5, ASAP1, BAG3, BCL2L11, BLVRA, C2, C2CD4B, C3, C5AR1, CAMKV, CAPN2, CAPN5, CAST, CD300C, CD93, CDKN1A, CHN1, CKAP4, CPQ, CRTAM, CTSB, CTSH, DAGLA, DEPDC7, DES, DLC1, EXT1, F5, FBLN2, FCER2, FCGRT, FOXC1, GAS2, GNA11, GOLGA6L4, GPR183, GRN, GSDMB, HES4, HMOX1, IFI30, IGF2R, IL10, IL1RN, IL4I1, IQSEC1, ITGB8, KIF1C, LAMP3, LDHD, LRP1, MAPK11, MAST3, MEX3B, MMP25, MMP9, MT2A, MYEF2, MYO1C, NCF1, NIBAN2, NKD1, NR4A1, OASL, P2RX5, PDE2A, PDE4A, PECR, PLCD1, PLD2, PLXNA1, PRKACA, RAB3A, RCAN1, RELL2, RGS2, RNASE1, RNF125, SCARA3, SDC3, SEMA4B, SH3BP5, SIRPG, SLC15A3, SLC2A3, SLC2A6, SLC43A2, SNX25, SOD2, SPIB, TEC, TNFRSF1B, TNFSF8, TP53I11, TTLL6, TUBB2A, TYMP, UGT2B28, ULBP1, ZNF385A, ZNF703

Column: NIHMS786454-supplement-13.xlsx-eloci_5p_longshort_relapse_time-Symbol
Genes (31): ALOX12, ASPG, CCDC85C, CHL1, COL4A1, COL4A2, CPXM2, CYP2E1, ELAVL2, GPR146, GPR6, GPR62, HELZ2, ID4, IL2RA, INSYN2A, KCNG3, NPAS2, NPTX2, PCDHAC2, PROB1, RTKN, SHISA6, SLC18A3, SOCS2, TCAF1, TRIM67, UBLCP1, WNK2, ZFP42, ZIC5
